Paper: PMC5443130
Source: Rummagene, which extracts columns of genes from supplementary tables. Genes are given as human symbols even where the study used another organism, and not in the table's order.

Column: autopsy-04-04025.nxml--Antigen
Caption: eosinophilic. Many mitotic figures were present (Figure 4). The immunohistochemical panel is shown in **Table 2**  Immunohistochemistry panelCD20CD3CD5CD4CD8CD56CD30EMAALKEBV(LMP1)* (LMP1)
Genes (6): ALK, CD4, CD5, CD8A, NCAM1, TNFRSF8
